Paper: PMC8821875
Source: Rummagene, which extracts columns of genes from supplementary tables. Genes are given as human symbols even where the study used another organism, and not in the table's order.

Column: fgene-13-813438.nxml--ID
Caption: < 0.05. The top 20 identified AMI-related genes in peripheral blood are listed in **Table 1**  The top 20 candidate genes identified by TWAS for AMIPSRC1CARFRP11-378J18.8GGCXPOC1BIL6RSH2B3FAM177BTAF1ABSNDUBE2Q1RP11–422P24.10CDKN2ASRD5A3-AS1FESRP11-37E23.5MIA3HIC1SREBF1IP6K2
Genes (16): BSND, CARF, CDKN2A, FAM177B, FES, GGCX, HIC1, IL6R, IP6K2, MIA3, POC1B, PSRC1, SH2B3, SREBF1, TAF1A, UBE2Q1

Column: Table3.XLSX-Sheet1-Unnamed_1
Caption: Click here for additional data file
Genes (814): AASDH, ABHD6, ABI2, ABO, ACOT2, ACOX1, ACTG2, ACVR2A, ADAM12, ADAR, ADARB1, ADCY3, ADCY7, ADK, ADPGK, ADSL, ADTRP, AFF3, AIDA, AKR1E2, AKT3, ALDH2, ALDH4A1, ALDH6A1, ALG11, ALKBH5, ALPL, AMH, AMHR2, ANKS3, ANXA4, AP1S1, AP3M1, APOBEC2, APOBR, ARFRP1, ARG1, ARHGEF3, ARL4D, ARL8A, ARLN, ARMC8, ARNT, AS3MT, ASCC1, ASPRV1, ATP13A3, ATP1A4, ATP5MC1, ATP5MF, ATP5MG, ATP6V0A1, ATP6V1C1, ATP8B2, ATPAF2, ATXN7L2, AUTS2, B3GNT5, B4GALT5, BAZ2B, BCAP29, BCAR1, BCKDHA, BCL2L13, BCO2, BECN1, BET1L, BIN2, BIRC7, BLMH, BLOC1S3, BLTP3A, BLVRA, BRAF, BRD7, BRI3BP, BSN, BSND, BTBD19, BTBD2, BTD, C17orf58, C18orf54, C1orf122, C1orf21, C9orf72, C9orf78, CABIN1, CACNA1E, CACNA2D3, CALCRL, CAMK2G, CANX, CARF, CARM1, CARMIL1, CASQ1, CASTOR1, CAV2, CAVIN1, CBL, CC2D2A, CCDC157, CCDC167, CCDC24, CCDC30, CCDC51, CCDC77, CCDC82, CCDC92, CCDC97, CCNL1, CCT6A, CD177, CD1C, CD200R1, CD209, CD274, CD38, CDC26, CDIP1, CDK7, CDKN2A, CDPF1, CDRT4, CELSR2, CELSR3, CENPM, CENPN, CENPW, CEP15, CEP76, CFAP161, CHMP2B, CHMP3, CHP1, CHST13, CIAO3, CIB2, CILP2, CISD1, CLCN1, CLDN15, CLHC1, CLK2, CLPB, CLUH, CMTR2, CNN3, CNP, CNPY4, CNTNAP1, COG2, COG5, COG6, COL7A1, COMMD2, CORO1C, CORO6, COX6B2, CPLANE2, CPLX3, CPNE3, CREB3L2, CREB3L4, CRISPLD2, CRTAC1, CSNK1G1, CSNK2B, CTDP1, CTSK, CTSS, CXCL3, CYBC1, CYP26B1, CYP2S1, CYP4F12, CYP4V2, DAG1, DAGLB, DAP3, DBNDD1, DCAF16, DCBLD1, DCBLD2, DCLK2, DCPH1, DCTN6, DDX59, DEF8, DEGS1, DENND2B, DHCR24, DHX36, DHX58, DMAC2, DNAH1, DNAJB12, DOCK6, DPF2, DPH1, DPH2, DRC4, DSC1, DYNLRB1, DYNLT4, E2F6, ECHDC1, EDC3, EGLN2, EHBP1L1, EHMT2, EIF2B2, EIF6, EMC8, EMILIN1, ENDOG, ENPP3, EPHA1, ERAP1, ERAP2, EVI5, EXOSC8, F5, FAAH, FADS1, FAM114A1, FAM177A1, FAM177B, FAM219B, FARP2, FARSA, FCHO1, FCHSD2, FDX1, FERRY3, FES, FGFR2, FHL3, FICD, FIS1, FLII, FOXO3B, FOXRED2, FRAT1, FRY, FYCO1, G6PD, GAB2, GAL3ST4, GALNS, GALNT4, GALNT6, GBA2, GCDH, GCN1, GET1, GET3, GGCX, GGT5, GGT7, GH1, GIGYF1, GIMAP1, GIMAP6, GINM1, GIT1, GLO1, GMCL1, GNGT2, GOLGA3, GOLGA5, GOLM1, GPATCH11, GPATCH2L, GPN3, GPR3, GPR35, GPR4, GPX7, GREP1, GTPBP4, GTPBP8, GUCY2C, H2AC8, H3C4, HAGHL, HAX1, HDAC11, HDIP1, HELLS, HERC3, HERPUD2, HES4, HEXA, HEY1, HIC1, HIF1AN, HMG20A, HMGB1, HMGXB3, HNRNPA3, HOOK2, HP, HPCAL4, HPS3, HROB, HS3ST3B1, HSD17B1, HSD17B12, HSF4, HSPA1B, HTRA2, HTT, HVCN1, ICA1L, ID1, IER5L, IFIT2, IFIT5, IFNG, IFT54, IKZF1, IL12RB1, IL18, IL23A, IL6R, ILRUN, ING1, INIP, INPP5B, IP6K1, IP6K2, ITGB1BP1, ITGB5, ITPKA, JOSD2, KAT2A, KAT5, KAT6A, KAT6B, KBTBD11, KBTBD7, KCNK7, KDM1A, KDM4B, KDM5A, KHDC1, KHK, KIF18B, KIR3DL2, KL, KLC2, KLF4, KLHL9, KMT2E, KPNA1, L3MBTL3, LAMC3, LAMTOR4, LASP1NB, LBR, LCA5L, LCN12, LCN8, LKAAEAR1, LMF1, LPL, LRRC3, LRRC37A, LRRC37A2, LRRC75B, LRRC8D, LRRK2, LST1, LYZ, MAFK, MAP1LC3B, MAP1S, MAP2, MAP3K11, MAP3K7, MAPK3, MAPKBP1, MAPT, MARK4, MAT2A, MAVS, MBD5, MBNL1, MCCC1, MCM4, MED23, MED27, METRN, METTL8, MEX3C, MGLL, MGST3, MIA3, MIEF2, MIEN1, MIF4GD, MLH3, MLNR, MLX, MMP24, MNDA, MPI, MRAS, MSANTD1, MSH5, MSL2, MST1R, MT1A, MTAP, MTHFD1L, MUC1, MXRA7, MYBBP1A, N4BP2L2, NACC2, NAGLU, NAGPA, NARS2, NAXD, NCK1, NCOA1, NDE1, NDRG1, NDUFA3, NDUFB8, NEB, NEK9, NEU1, NEURL4, NFE2, NLE1, NME6, NME7, NMI, NMRAL1, NOL4L, NOMO3, NOPCHAP1, NOTCH4, NOX1, NR1H2, NRN1, NSUN4, NT5C2, NUDT22, NUFIP2, NUP160, NUP43, NXNL2, ODAD4, ODC1, OPRL1, OR2W3, ORC4, ORMDL1, OSER1, OSTF1, OTOF, OVOL1, PABPC4, PACS1, PAK1, PALB2, PAM16, PANK4, PAQR4, PARG, PCCA, PCP4, PCSK9, PDE12, PDE8A, PEMT, PEPD, PER3, PFN2, PGBD3, PHETA1, PHF11, PHKB, PIK3R3, PLAA, PLAC9, PLAUR, PLEKHM2, PLK1, PLK3, PLPP3, PLXNB1, POC1B, POLDIP2, POLL, POLR1A, POLR1G, POLR2B, POLR2D, POLR2J, PPBP, PPM1D, PPP1R3G, PPP1R7, PPP2CB, PPT1, PPT2, PRKAR1B, PRKD2, PROCA1, PRORP, PRPF6, PRRC2A, PRXL2A, PSMB1, PSMC3IP, PSMD14, PSMG1, PSRC1, PTBP3, PTCH2, PTER, PTGES, PTGIR, PTPRF, PWP1, RAB11FIP5, RAB29, RAB5C, RAB5IF, RAC1, RAD51D, RAD54B, RALGDS, RASGRF2, RBBP5, RBL2, RBM18, RBM6, RBMS2, RBPMS, RBPMS2, RDX, REEP1, RERE, RGP1, RGS12, RHOA, RHPN1, RIN1, RIT1, RMC1, RNF103, RNF112, RNF123, RNF13, RNF181, RNF212, RNF215, RNF217, RPH3A, RPL13, RPL23A, RPL8, RPRD1A, RPRD1B, RPS28, RRAS2, RRP1B, RTKN2, RUMY1, RUMY2, S100A1, S100A13, S1PR5, SAP30BP, SARM1, SAXO4, SAYSD1, SCAMP2, SCAMP5, SCAND1, SCARB1, SCO2, SCP2, SEC11A, SEC14L2, SEC16A, SEC31B, SEC61A1, SEMA7A, SENP6, SERGEF, SERPINI1, SF3A3, SFXN2, SFXN5, SGF29, SH2B3, SH3TC2, SH3YL1, SHC2, SHLD1, SIK2, SIRPA, SLC12A2, SLC12A9, SLC13A4, SLC16A8, SLC18A2, SLC22A1, SLC22A3, SLC25A28, SLC25A4, SLC26A8, SLC2A6, SLC35F6, SLC37A1, SLC39A11, SLC44A4, SLC6A9, SLC71A2, SLFN12L, SMAD3, SMC5, SMIM5, SMKR1, SMPD4, SMU1, SNAPIN, SNRNP27, SNRPB2, SNRPC, SNX1, SNX16, SNX18, SNX19, SNX4, SOD1, SOX9, SPACDR, SPATA33, SPATA7, SPC24, SPECC1L, SPEF2, SPINK8, SPRYD7, SPSB1, SQSTM1, SREBF1, SRXN1, SSH1, ST3GAL5, STARD10, STAT5B, STAU1, STK11, STN1, STX2, STXBP4, SUCO, SUPT3H, SURF1, SUSD1, SYCE2, SYMPK, SYT11, TAB2, TAF1A, TAGLN2, TANK, TBC1D10A, TBC1D12, TBXAS1, TCF19, TCF20, TCF7L1, TCTA, TENT5A, TEX2, THG1L, THOC5, TIMD4, TK2, TM9SF4, TMC5, TMED1, TMED4, TMEM116, TMEM119, TMEM125, TMEM158, TMEM165, TMEM170A, TMEM184B, TMEM205, TMEM222, TMEM38B, TMEM50A, TMEM53, TMEM60, TMEM97, TMTC1, TNFAIP6, TNFSF12, TNK1, TNKS2, TNS1, TOM1L2, TOP1MT, TOP3A, TOR1A, TOR1B, TOX, TPCN2, TPD52L2, TPM3, TPP2, TPSAB1, TRAF3IP3, TRAF4, TRIM35, TRIM4, TRIM47, TRIM54, TRIM56, TRIM58, TRIM8, TRMT10A, TRPC4AP, TSEN15, TSEN2, TSEN54, TSPAN3, TUBA3D, TUBG1, TXK, UBA7, UBE2E3, UBE2O, UBE2Q1, UBE2Q2, UBE2Z, UBL7, UBOX5, UBQLN4, UBXN2A, UFL1, UFSP1, UGGT1, ULK3, UMPS, UNC119B, UNC45B, UPK3A, URM1, USE1, USP20, USP35, USP38, UTP11, UVRAG, VAMP5, VARS2, VAT1, VAV3, VCL, VDAC3, VIPR2, VMA12, WDCP, WIPI2, WIZ, WNK2, WRAP73, YARS1, ZBTB17, ZBTB49, ZCCHC14, ZCRB1, ZDHHC8, ZFP36L2, ZHX3, ZMYM1, ZNF100, ZNF133, ZNF236, ZNF239, ZNF257, ZNF32, ZNF503, ZNF527, ZNF571, ZNF587B, ZNF589, ZNF592, ZNF595, ZNF600, ZNF607, ZNF652, ZNF664, ZNF699, ZNF709, ZNF713, ZNF814, ZNF831, ZSWIM8, ZWILCH, ZYX
